Gene lists read by software from the paper's tables and supplementary files (Rummagene). Names were converted to human gene symbols, whatever the organism studied; row order is not kept.

Genes (16): FANCA, FANCC, SUZ12, PDGFRB, XPO1, ZMYM3, ABL1, NSD2, BRAF, CALR, UNC13D, MPL, CUX1, IL7R, CYLD, AKT1
Column: mmr-19-05-4147.nxml--Gene_name
Caption: subtypes. The DNMT3A mutation was also significantly associated with the variation of the karyotype (**Table IV**)  Associations between mutations and clinical featuresMutationsFLT3NRASCEBPAB, AML FAB subtypeASXL1DNMT3AC, Cytogenetics

Genes (17): MAFB, WT1, MYD88, SF1, ITK, SH2B3, CXCR4, SAMHD1, ECT2L, PRPF40B, ABCB1, PIK3CA, MYC, ALAS2, FANCG, RUNX1, DDX3X
Column: mmr-19-05-4147.nxml--Gene_name_1

Genes (17): BIRC3, KMT2D, XIAP, DNMT3A, CBL, FAT1, FGFR3, DNM2, SRSF2, SF3A1, JAK2, SETBP1, JAK1, STXBP2, CCND3, PRF1, MYH11
Column: mmr-19-05-4147.nxml--Gene_name_2

Genes (17): EGFR, TET2, CDKN1A, JAK3, TENT5C, TNFAIP3, NOTCH1, NF1, ATM, SMC1A, FLT3, IKZF1, RELN, PRMT5, ZRSR2, TAL1, MAPK1
Column: mmr-19-05-4147.nxml--Gene_name_3

Genes (17): EPHA7, KRAS, LYST, EP300, KIT, NOTCH2, FBXW7, GATA3, TP53, CCND1, PTEN, GATA2, CEBPA, ADAMTS13, BCL2, NPM1, ARID1A
Column: mmr-19-05-4147.nxml--Gene_name_4

Genes (17): PRDM1, BCL6, TRAF3, STX11, EED, CRLF2, SH2D1A, CREBBP, ETV6, DIS3, RAB27A, U2AF1, NRAS, IDH1, U2AF2, PHF6, PTPN11
Column: mmr-19-05-4147.nxml--Gene_name_5

Genes (10): ASXL1, SF3B1, EZH2, CSF3R, SMC3, PAX5, RB1, WAS, MAF, IDH2
Column: mmr-19-05-4147.nxml--Gene_name_6

Genes (5): NRAS, ASXL1, DNMT3A, FLT3, CEBPA
Column: mmr-19-05-4147.nxml--A_WBC_count_at_diagnosis

Paper: PMC6471684
